Paper: PMC3656345
Gene lists read by software from the paper's tables and supplementary files (Rummagene). Names were converted to human gene symbols, whatever the organism studied; row order is not kept.

Column: fgene-04-00087.nxml--Gene
Caption: and genes encoding each of the 14 identified proteins in association with BP (Table **2**)  Gene-level minimum p-values for interactions with ANK3: results from discovery analysis of GAIN-TGEN sampleKCNQ2SPTBKCNQ3NFASCCACNA1CSCN8ASPTBN4SCN2AARHGEF7SCN5ANRCAMSPTA1FADDCOL17A1
Genes (15): ANK3, ARHGEF7, CACNA1C, COL17A1, FADD, KCNQ2, KCNQ3, NFASC, NRCAM, SCN2A, SCN5A, SCN8A, SPTA1, SPTB, SPTBN4

Column: fgene-04-00087.nxml--ANK3
Genes (14): ARHGEF7, CACNA1C, COL17A1, FADD, KCNQ2, KCNQ3, NFASC, NRCAM, SCN2A, SCN5A, SCN8A, SPTA1, SPTB, SPTBN4
